Source: Rummagene, which extracts columns of genes from supplementary tables. Genes are given as human symbols even where the study used another organism, and not in the table's order.

Genes (5): TPD52, KLF3, VEGFA, PRKCI, AKT1
Column: 12672_2025_2133_MOESM1_ESM.docx-0-GENE

Paper: PMC11920535
